Paper: PMC3532363
Source: Rummagene, which extracts columns of genes from supplementary tables. Genes are given as human symbols even where the study used another organism, and not in the table's order.

Column: 1471-2164-13-383.nxml--Unnamed_0
Caption: to investigate the relationships between seven key genes in the miRNA biogenesis pathway, (DICER1, EIF**2**)  Associations between expression levels of key miRNA biogenesis genes and mean RE-scoreDROSHADGCR8XPO5RANDICER1TRBPEIF2C2
Genes (6): AGO2, DGCR8, DICER1, DROSHA, RAN, XPO5
